Paper: PMC8215837
Source: Rummagene, which extracts columns of genes from supplementary tables. Genes are given as human symbols even where the study used another organism, and not in the table's order.

Column: 13073_2021_914_MOESM2_ESM.xlsx-table_S3-Unnamed_10
Caption: associated (P< 5×10-8) with the cardio-metabolic traits from the most recent published GWAS including 8**2**  Additional file2: Table S3. contains a detailed overview of all variants used as instruments in this study including chromosomal position, nearest gene, allele frequencies and P value of association to all tested cardiometabolic traits. Table S4. Linkage disequilibrium between SNPs subdivided into traits and chromosomes. Table S6. Sensitivity analysis including effect estimates, standard errors and P-values for associations between all exposures and all outcomes for all applied MR techniques. Table S7. Multivariable MR including effect estimates, standard errors from Multivariable MR. Table S10. Effect attenuation gives differences in effect size estimates when adding an additional predictor to multivariable MR analysis. Table S11. Sex stratified analysis including effect estimates, standard errors and P-values
Genes (343): PLEC TCP11 NECTIN2 GBE1 NLRP3 OR5J2 SALL1 RPRML PHACTR1 EVI5 KCNJ11 HLA-DQB1 RABEP1 TIMD4 HNF4A TRIM31 TMEM18 FRMD5 RAB3GAP1 HLA-DQA1 SGCD SBNO1 CRP KCNK17 TNXB MAP3K19 NOX4 IKZF1 FOLH1 ARHGAP24 RBM5 FGF5 ADAMTS7 PRAG1 OR4C46 ZBTB42 ABCA1 BCDIN3D PLG ZHX3 ELAVL4 HFE TSBP1 PGS1 FAM13A TCAP HNF1A FRK NPC1L1 SLC30A8 GRP MSL2 NAT2 FPGT-TNNI3K CCDC92 AFF1 CPS1 EFCAB13 TRAPPC9 FHIT DMXL2 CCDC171 METTL25B DAGLB INHBC GOSR2 MICA EHBP1 QPCTL DLG4 MAFF SIK1 RGS12 FURIN CASZ1 VASP SUGP1 ETV5 CELSR2 SPTY2D1 CHLSN ABCA10 AGBL4 MOGAT2 TRPS1 CYP17A1 VEGFA SOX17 FN1 ARHGAP42 BUD13 ASAP3 SEC16B KCTD15 UBE2L3 FAM117B MCM6 RALYL VLDLR NPR3 CEP164 SPRY2 JCAD DOCK6 EHMT2 PCSK9 MAPK10 PDXDC1 NEGR1 PSORS1C1 PCNX3 CSF1 EPB41L4B NPIPB7 CAPN3 UBXN2B MYRF ADCY5 PLPP3 TFAP2B TOM1 ATXN2 CNNM2 PHC1 BAG6 ARAP1 GSK3B HSD17B12 LINGO2 NAV1 SLC4A7 RAPH1 MIA3 TOMM40 MAFB TTC39B ATP2B1 LDLR PPARA HMGCR APOH ADAMTS8 PLEKHA7 SMPD3 NBEAL1 ABCG8 SYN2 PGPEP1 ZNF646 PRKD1 LSP1 TRIM38 GNAT2 APOE ARL3 SPI1 LRP1B UBE3D ABO BABAM2 ANGPTL4 DOCK7 PABPC4 TRAFD1 NUP160 BDNF MTCH2 HNF4G ULK4 PRKN FIGN KCNK5 FPR3 AKR1C4 LIPC UBASH3B CADM2 TMEM258 TRIB1 MACO1 TOP1 CMIP SCARB1 HCAR2 IL1RN BRAP MYO1F ST3GAL4 GATA4 ZNF506 TBL2 CYP7A1 HORMAD2 LPA LEPR PLEKHG1 POC5 GPIHBP1 HPR ARL15 SLC22A3 IGFBP3 OR4C12 FOXO3 CSNK1G3 HECTD4 STXBP6 ZNF112 ABCB11 NOA1 SH2B3 PLEKHA1 MOV10 PSKH1 CADM1 MAP3K1 GNPDA2 TBX3 OR4A47 GPRC5B TCF7L2 PLCE1 CAPZA1 GALNT2 NYNRIN NOL3 CYP26A1 IGF2BP2 MADD HDAC9 CENPT F2 HBS1L BTNL2 ZNF335 HLA-C SMAD3 INSR PPARG CPNE4 BCL7B LIPG PTPRJ LPL TLR4 ATG7 AP1M2 MPP3 ZC3H4 CSK UBE3B INPP5B FUT2 RASA2 MMAB PLTP CDKAL1 SDC1 ILRUN PHLDB1 WFS1 CLIP1 EYA2 HIP1 MRAS HIF1AN COBLL1 HLA-DQA2 BRCA2 ZNF831 MYLIP LACTB NLRC3 RORA CACNB2 DNAH11 MTMR3 SMIM20 ABHD2 NT5C2 DR1 IL6R CETP HHEX H4C3 RGS6 UGT1A4 KCNK3 JMJD1C DNAJC13 SOX6 GPAM ASCL1 PSMG1 JAZF1 STAB1 SWAP70 HERPUD1 APOB LIPA CMTM6 ERBB4 CTRB1 MECOM GRID1 FADS2 OR4A15 STARD3 COL4A2 CLCN6 CCND2 GCKR RPTOR ANXA9 PXK ADCY3 APOC1 SETD2 XKR6 LMX1B PHB1 MAP2K5 ABCA8 INSIG2 FUBP1 NRXN3 FTO SBK1 RCOR2 SLC22A1 ZNF664 RMC1 PEPD PRDM6 SNX13 ZNF648 KAT8 DOK7 THADA KAT5 FBN1 PDE3A SPTLC3
